Gene lists read by software from the paper's tables and supplementary files (Rummagene). Names were converted to human gene symbols, whatever the organism studied; row order is not kept.

Genes (26): STK11, TET2, SMAD4, KRAS, BRCA2, MSH2, MLH1, VHL, CDH1, NOTCH1, NF2, CTNNB1, NRAS, APC, TP53, MAP2K4, PIK3CA, DBF4, RB1, NF1, KDM6A, BRAF, KLF6, FBXW7, PTEN, CDKN2A
Column: 40169_2015_66_MOESM1_ESM.xlsx-Supplementary_file1_2_txt-gene

Paper: PMC4518023
